Source: Rummagene, which extracts columns of genes from supplementary tables. Genes are given as human symbols even where the study used another organism, and not in the table's order.

Genes (99): AFAP1L1, APCDD1L, APLN, APOC1, APOE, C1QB, CA9, CASP14, CAV1, CCDC8, CCL19, CCL20, CD2, CD27, CD38, CD3D, CD48, CD8A, CDA, CDH13, COL12A1, COL17A1, COL5A1, CRCT1, CSF2, CSF3, CX3CL1, CXCL1, CXCL10, CXCL13, CXCL14, CXCL2, CXCL6, CXCL9, CXCR6, DAPL1, DLL1, DUSP9, EFEMP1, F3, FADS3, FEZ1, FN1, FOXC2, FST, G0S2, GABRP, GBP5, GZMH, HEPHL1, HLA-DOA, HLA-DRB5, ID1, IDO1, IGFL1, IL1A, IL1B, IL6, INHBA, ITGAL, KLK5, KRT14, KRT15, KRT17, LAG3, LAMA3, LAMB3, LAMC2, LIF, MMP1, MMP10, MMP13, MMP3, MT2A, NID1, NKG7, NNMT, NT5E, PDPN, PI3, PPP1R14C, PTGS2, PTHLH, PXDN, RNASE7, RRAD, S100A7, SERPINB2, SERPINB7, SERPINE1, SLAMF8, SLC39A14, SNCG, SPRR2D, TBC1D10C, TGFBI, THBS1, YAP1, ZNF683
Column: aging-15-204583-s001.xlsx-Supplementary_Table_1-Supplementary_Table_1_DEGs_of_ICI-clusters_in_the_cohort
Caption: cluster of 129 DEGs was performed using the ConsensusClusterPlus package to obtain gene clusters (**Supplementary Table 1**)

Genes (76): ADRA2A, ALDH1A1, APOC1, BNC1, CA2, CA9, CASP14, CAV1, CCL19, CCL20, CDH3, COL17A1, COMP, CRCT1, CSF2, CSF3, CXCL1, CXCL14, CXCL2, CXCL6, DAPL1, DUSP9, EFEMP1, ELN, ERRFI1, F3, FOSL1, FST, G0S2, GABRP, GJB2, HAS3, HEPHL1, ID1, IGFL1, IL1A, IL1B, IL24, IL6, ITGA5, KRT14, KRT17, KRT6A, LAMA3, LAMB3, LAMC2, MMP1, MMP10, MMP12, MMP13, MMP3, MT2A, NFKBIA, NT5E, PI3, PLAU, PPP1R14C, PTGS2, PTHLH, RNASE7, S100A12, S100A2, S100A7, SCNN1B, SERPINB13, SERPINB2, SERPINB3, SERPINE1, SLC7A5, SPRR2A, SPRR2D, SPRR2E, TGFA, TGFBI, TGM1, YAP1
Column: aging-15-204583-s001.xlsx-Supplementary_Table_1-Unnamed_8
Caption: cluster of 129 DEGs was performed using the ConsensusClusterPlus package to obtain gene clusters (**Supplementary Table 1**)

Paper: PMC10042703
